Paper: PMC4101544
Source: Rummagene, which extracts columns of genes from supplementary tables. Genes are given as human symbols even where the study used another organism, and not in the table's order.

Column: v1.xml-Table_1-Unnamed_1
Genes (8): SIRT2, SIRT6, SIRT1, HTN1, SIRT4, SIRT5, SIRT7, SIRT3
